Paper: PMC7936949
Source: Rummagene, which extracts columns of genes from supplementary tables. Genes are given as human symbols even where the study used another organism, and not in the table's order.

Column: NIHMS1645491-supplement-Supplemental_Tables.xlsx-Table_S3-Table_S3_The_TPM_values_of_the_ceramide_synthase_in_various_human_tissues
Caption: share multiple common and rare homozygous SNPs in the region of chr16:29708350–30119379 around NM_031478.5:c.166G>A;NP_113666.2:p.(Gly56Ser) (**Table S1**)
Genes (8): CERS6 CERS2 TLCD3A CERS4 TLCD3B CERS1 CERS5 CERS3

Column: NIHMS1645491-supplement-Supplemental_Tables.xlsx-Table_S4-Table_S4_Potential_deleterious_variants_in_known_IRD_genes_for_each_patient
Caption: share multiple common and rare homozygous SNPs in the region of chr16:29708350–30119379 around NM_031478.5:c.166G>A;NP_113666.2:p.(Gly56Ser) (**Table S1**)
Genes (20): VCAN PCDH15 PLA2G6 BBS10 CEP78 ASIC2 PPT1 PEX6 RPGRIP1L ZNF408 CYP4V2 CDHR1 NPHP4 TUBGCP6 CEP164 CEP41 ATXN7 TMEM231 ADGRV1 HMCN1
